Gene lists read by software from the paper's tables and supplementary files (Rummagene). Names were converted to human gene symbols, whatever the organism studied; row order is not kept.

Genes (5): CXCL10, CCL5, CRP, IL6, IL18
Column: ofz015_suppl_supplementary_tables.docx-0-Unnamed_9; ofz015_suppl_supplementary_tables.docx-1-Table_2_Spearman_s_correlation_to_HIV_RNA_levels_for_the_different_markers; ofz015.nxml--Inflammatory_Marker
Caption: significant correlation among HIV+/TB− subjects (ρ: 0.4, P < .01) (Tables 1 and 12; **Supplementary Material**)  Click here for additional data file

Paper: PMC6379652
